Paper: PMC6269209
Gene lists read by software from the paper's tables and supplementary files (Rummagene). Names were converted to human gene symbols, whatever the organism studied; row order is not kept.

Column: NIHMS972465-supplement-2.xlsx-Sheet1-Gene
Caption: gene variants are listed by case in Supplementary Table 1 and by gene in **Supplementary Table 2**
Genes (135): ADGRA2, AFDN, AFF3, AKAP9, ALK, APC, ARHGAP26, ARID1B, ASMTL, ASXL1, ATRX, BARD1, BCL11A, BCOR, BCORL1, BCR, BLM, BRCA1, BRCA2, BRD3, CASP8, CCT6B, CD70, CD79A, CDH1, CPS1, CREBBP, CRLF2, CUX1, DCC, DDX10, DTX1, DUSP9, ECT2L, EML4, EP300, EPHB4, EPHB6, ETS1, FAF1, FANCC, FANCD2, FANCF, FANCG, FBXO11, FGFR4, FH, FHIT, FN1, FOXO3, FOXP1, GATA1, GATA2, GNAS, IDH1, IGF2R, IL7R, INPP4B, IRF8, ITGB3, JARID2, KAT6A, KDM6A, KMT2C, KMT2D, MAGEA1, MAML2, MAP3K1, MAP3K6, MCL1, MKI67, MLLT10, MLLT6, MRTFA, MSH3, MUC1, MYD88, MYH9, NCOA3, NCOR1, NF1, NIN, NLRP1, NOTCH1, NOTCH2, NOTCH4, NSD1, NTRK3, NUP214, PARP1, PASK, PAX3, PCLO, PDE4DIP, PDGFRB, PER1, PPP2R1A, PRKDC, PRSS8, PTPN6, RB1, RECQL4, RNF213, RNF43, RPN1, RPTOR, SAMD9, SH2B3, SMARCA1, SMARCA4, SMO, SMUG1, SOX10, SOX9, SPEN, SSX1, STAG2, STAT3, STAT5A, STK11, STK36, SYNE1, TAF1, TAF1L, TBX22, TET1, TFE3, TNK2, TOP1, TRIP11, TSC2, TUSC3, WRN, XPC, ZNF521

Column: NIHMS972465-supplement-1.xlsx-CASE_1-Gene
Caption: 3 due to poor DNA quality. All gene variants are listed by case in **Supplementary Table 1**
Genes (12): BRCA1, CD79A, DUSP9, EML4, FANCC, KMT2D, MAGEA1, NF1, RPN1, SMO, TAF1, XPC

Column: NIHMS972465-supplement-1.xlsx-CASE_2-Gene
Caption: 3 due to poor DNA quality. All gene variants are listed by case in **Supplementary Table 1**
Genes (17): AFF3, CD70, CDH1, EPHB6, GATA1, KMT2D, MLLT6, NCOA3, NF1, NTRK3, PDE4DIP, PDGFRB, PTPN6, RECQL4, RPN1, RPTOR, TSC2

Column: NIHMS972465-supplement-1.xlsx-CASE_3-Gene
Caption: 3 due to poor DNA quality. All gene variants are listed by case in **Supplementary Table 1**
Genes (11): ALK, BCL11A, DCC, FN1, GATA2, NF1, PCLO, RNF213, SMARCA4, STAT5A, TBX22

Column: NIHMS972465-supplement-1.xlsx-CASE_4-Gene
Caption: 3 due to poor DNA quality. All gene variants are listed by case in **Supplementary Table 1**
Genes (15): BCR, CCT6B, EPHB4, FOXO3, IL7R, IRF8, KAT6A, MKI67, MSH3, NF1, NSD1, PASK, RB1, SMARCA1, SOX10

Column: NIHMS972465-supplement-1.xlsx-CASE_5-Gene
Caption: 3 due to poor DNA quality. All gene variants are listed by case in **Supplementary Table 1**
Genes (25): ARID1B, ATRX, BCOR, CCT6B, CRLF2, DDX10, ETS1, FN1, FOXO3, FOXP1, KMT2C, MAGEA1, NF1, NIN, NSD1, PARP1, PASK, PDE4DIP, SAMD9, SSX1, STAG2, STK11, STK36, TOP1, XPC

Column: NIHMS972465-supplement-1.xlsx-CASE_6-Gene
Caption: 3 due to poor DNA quality. All gene variants are listed by case in **Supplementary Table 1**
Genes (19): ASMTL, DTX1, FANCD2, FANCF, FANCG, FN1, FOXO3, GNAS, KMT2D, MYD88, NF1, NOTCH1, PASK, PDE4DIP, RECQL4, SAMD9, SMUG1, SPEN, TFE3

Column: NIHMS972465-supplement-1.xlsx-CASE_7-Gene
Caption: 3 due to poor DNA quality. All gene variants are listed by case in **Supplementary Table 1**
Genes (13): ARID1B, ATRX, BCORL1, BRD3, DTX1, KMT2C, KMT2D, NF1, NOTCH4, PDE4DIP, SMO, TET1, TUSC3

Column: NIHMS972465-supplement-1.xlsx-CASE_8-Gene
Caption: 3 due to poor DNA quality. All gene variants are listed by case in **Supplementary Table 1**
Genes (19): AKAP9, APC, ASXL1, BLM, CASP8, DDX10, EP300, JARID2, MRTFA, NF1, NLRP1, NOTCH1, NUP214, PASK, PPP2R1A, RNF43, SH2B3, SYNE1, TNK2

Column: NIHMS972465-supplement-1.xlsx-CASE_9-Gene
Caption: 3 due to poor DNA quality. All gene variants are listed by case in **Supplementary Table 1**
Genes (25): AKAP9, ASMTL, CPS1, CREBBP, CUX1, ECT2L, FBXO11, FGFR4, FHIT, IGF2R, KDM6A, KMT2C, MAP3K1, MAP3K6, MLLT10, MUC1, NOTCH1, NOTCH2, PER1, RPTOR, SOX9, TAF1L, TRIP11, TSC2, WRN

Column: NIHMS972465-supplement-1.xlsx-CASE_13-Gene
Caption: 3 due to poor DNA quality. All gene variants are listed by case in **Supplementary Table 1**
Genes (20): ADGRA2, ARHGAP26, BARD1, BRCA2, EPHB6, FBXO11, FH, INPP4B, ITGB3, KAT6A, KMT2D, MAML2, MCL1, NCOR1, NF1, PRKDC, PRSS8, SPEN, STAT3, STK36

Column: NIHMS972465-supplement-1.xlsx-CASE_14-Gene
Caption: 3 due to poor DNA quality. All gene variants are listed by case in **Supplementary Table 1**
Genes (13): BCORL1, BRCA2, CASP8, FAF1, IDH1, MKI67, MYH9, NCOR1, NF1, PAX3, PER1, TAF1, ZNF521
